Paper: PMC2705886
Source: Rummagene, which extracts columns of genes from supplementary tables. Genes are given as human symbols even where the study used another organism, and not in the table's order.

Column: v1.xml-TABLE_2-Unnamed_0
Genes (6): HLA-DQB1 IL2 IL4R HLA-A HLA-B HLA-DRB1
